Paper: PMC7489242
Source: Rummagene, which extracts columns of genes from supplementary tables. Genes are given as human symbols even where the study used another organism, and not in the table's order.

Column: peerj-08-9710-s004.xlsx-Tabelle1-Unnamed_0
Caption: the COI gene and from 0% to 0.3% in the two nuclear genes (see **Table S3**)  Mean uncorrected pairwise distances (1) between and (2) within clades/species.(1) Values for COI-2 gene are given in gray boxes and for 18S (upper value), respectively, 28S-D3 (lower value) in white boxes. (2) n/c = not possible to estimate evolutionary distances because of insufficient sample size. G1-6 refer to the six detected mitochondrial Paraleius groups; Dometorina (D.) plantivaga and Siculobata (S.) sicula represent outgroup species. Red values indicate no interspecific genetic differences  Click here for additional data file
Genes (5): BAG6, C6orf47, CLIC1, GPANK1, PRB3
